Gene lists read by software from the paper's tables and supplementary files (Rummagene). Names were converted to human gene symbols, whatever the organism studied; row order is not kept.

Genes (8): CD33, CD52, CTLA4, EGFR, ERBB2, KDR, TNFRSF8, TNFSF11
Column: v1.xml-Table_1-Target

Paper: PMC4529810
